Paper: PMC13631171
Gene lists read by software from the paper's tables and supplementary files (Rummagene). Names were converted to human gene symbols, whatever the organism studied; row order is not kept.

Column: v1.xml-Table_1-GENE
Genes (12): THAP5 THAP7 THAP6 THAP4 THAP8 THAP2 THAP9 THAP1 THAP3 THAP10 THAP11 THAP12

Column: v1.xml-Table_2-Protein
Genes (8): THAP3 THAP5 THAP7 THAP1 THAP10 THAP12 THAP4 THAP11
